Paper: PMC10518308
Source: Rummagene, which extracts columns of genes from supplementary tables. Genes are given as human symbols even where the study used another organism, and not in the table's order.

Column: 41598_2023_Article_43039.nxml--Gene_name
Caption: With the alignment of the longitudinal protein profiles of the progressors, **1**  Type 1 diabetes-associated protein level changes in the discovery cohort using LonGP. LonGP terms refers to changes associated to the time of seroconversion (“sero”), changes associated to the time of type 1 diabetes diagnosis (“t1d”) or protein level differences observed between the three study groups (“group” and “group × age”). To consider the effect as statistically significant, the explained variation of the effect was required to be > 1%. Selected candidates for the SRM analysis are indicated in the last column. aCD5L was selected for SRM analysis on the basis of its known association with IGHM and the similarity between the individual specific protein profiles of CD5L and IGHMLRP1IGJAPOA4C4BPBTHBS4GCLPAALDOAMCAMAHSGCOMPIGFBP2TFF12CRISP3APOC1C1QBIGHMA2MCD5La
Genes (19): GC, ALDOA, APOC1, F12, APOA4, TF, C4BPB, THBS4, COMP, AHSG, LRP1, C1QB, LPA, CD5L, A2M, JCHAIN, CRISP3, IGFBP2, MCAM
